Source: Rummagene, which extracts columns of genes from supplementary tables. Genes are given as human symbols even where the study used another organism, and not in the table's order.

Genes (8): FOXS1, GPC6, PRR7, ISYNA1, ITGAX, REXO2, MGAT4B, GAPDH
Column: Table1.docx-0-Gene

Paper: PMC12041053
